Paper: PMC10362641
Source: Rummagene, which extracts columns of genes from supplementary tables. Genes are given as human symbols even where the study used another organism, and not in the table's order.

Column: 12951_2023_1997_MOESM1_ESM.pdf-3-Name
Caption: we previously described [36]. All siRNA, mimic and inhibitor sequences are listed in Table **S1**  Supplementary Material 1
Genes (7): AKT1 CD9 DNMT1 NT5E PTEN SP1 TSG101
